Paper: PMC8379183 (part 1 of 7)
Source: Rummagene, which extracts columns of genes from supplementary tables. Genes are given as human symbols even where the study used another organism, and not in the table's order.

Column: 41467_2021_25326_MOESM5_ESM.xlsx-DE_genes-gene_name
Caption: and 1140 genes significantly downregulated in siSALL4 over siControl samples (Fig. 4a; Supplementary Data **2**)  Supplementary Data 2
Genes (2086): PLCB4, FZD1, ANKFY1, ZNF391, MAP1B, FYB1, HSD17B14, CHAC1, NFATC4, SPCS3, PTTG1, BSCL2, AVIL, SLC24A5, FIG4, CRYAB, CCDC80, TCEAL3, PEX11B, WDTC1, PWWP3B, TMEM131L, SLC25A46, HIP1, TPST1, POLR2D, VCL, H2AC6, FAHD1, DBP, MBNL2, ATG5, USP6NL, NT5DC1, F3, KRTAP2-3, RECK, IFT80, UAP1L1, PPP3CB, ERCC4, LHFPL6, GXYLT2, NTAN1, AGFG2, VPS52, MAD2L1BP, PIR, YPEL4, OTUD7A, ZNF622, TMEM121B, DDR2, GGCX, ALCAM, EIF4EBP2, VPS18, ID3, TPM3, PRSS12, UBE3C, WNK4, TOM1L2, MAGED1, PPP2CB, MARK3, SYDE1, TRNP1, ATXN7L1, ASB1, DUSP11, ZNF217, MYL12A, ABL2, RAB18, PFKM, TMEM106B, PGM1, TPM1, GREB1, FAM161A, NUCKS1, SAT2, PRPF19, PDF, PTPRK, LRRFIP2, ITGAV, SEMA6B, F2R, MAP1LC3B, ZNF283, GOLPH3L, SPDL1, BNIP3, GRHL1, UBE2L6, ABCD1, PLS3, NOL8, TBXA2R, SLC1A3, PLSCR1, ALDH7A1, AMER1, SAMD8, BCAT1, MACF1, KLF13, ALKBH7, LARP4, MATN2, BEND7, YWHAQ, AHCYL2, TMX4, LCP2, PPP2R1B, PLP1, FGF1, FNBP1, IFT81, JPT1, DEPP1, DBF4, TMT1A, PHF7, TRMT6, SLC38A12, ZDHHC18, ASAP1, LRP2, NPTXR, CHIC1, PARD3, CDS2, ACTR3B, TSPAN14, THEMIS2, GLYCTK, IPO13, NET1, PPFIBP1, ACOX1, TDG, LRFN3, REN, FGFR3, NHSL1, ADGRB2, FNIP2, CDHR3, DUSP16, KLF5, SORBS2, ADGRE5, CIPC, PTGES, DNAH6, HTN3, ZDHHC5, SFRP1, ITGA10, EXOG, GOLGA7B, ZC3H13, ADRB2, PPP1R18, NELFCD, ASB9, MARCHF3, NAA40, ATP2B4, CUL4A, FLNB, DMAC2L, TAF4B, RMC1, MIGA1, MMP15, BRCC3, GABRA3, LONP2, XAGE3, PARS2, RAB3B, COPA, SLC38A7, RAB6A, UXT, SLC17A5, QPCT, TRIM69, AREG, PLAAT3, MOB3A, ALS2CL, PTPRM, LAMC2, SGPL1, SH3BP5, SCD, SNCA, IDH3G, ODAPH, ENO1, SNRPE, ANO6, AMZ1, IP6K1, GDF11, DEPDC1B, SETD3, ARHGEF10, GCNT2, EPM2A, BMP2K, C1orf216, ABR, C11orf96, RBM3, MDGA1, STOM, HK1, AIG1, ITK, DTYMK, ABCA1, PARP12, HLA-C, ANKRD10, RAP1GAP, MICAL2, ABCC2, DOCK10, WDR4, GPRC5B, RABGEF1, PDHA1, FKBP1A, AP1S2, TUBG1, KBTBD4, PLEKHA5, ZBTB2, RTKN2, CDK6, NRBF2, SPOPL, LIMA1, COQ8B, PAM, ZC3H12C, ZC3H10, PI4KA, MAP4K4, BCHE, SEMA3C, PDE1C, CEND1, CYTH3, FBXO28, SLC2A1, MARCHF4, ANO10, MAPK8IP2, BACH1, SH3PXD2A, B4GAT1, ABCB9, LAMTOR1, KYAT3, OGA, CD46, THBS3, DYRK2, M6PR, EIF2S2, GSTM4, TM2D1, ERCC6, FOS, SNAPC1, NPC2, MSN, CNN2, TPM4, CLSTN2, EFR3B, TMEM69, HNRNPM, SLC19A2, RAB26, CFL1, MIPEP, CILK1, TAF2, OPN3, TRIM2, NTM, MICU3, CAV2, CPPED1, RGMB, PHACTR1, CD70, JADE1, TMEM164, ZFP36L2, RAD51, SH3GL2, BSDC1, OSBPL7, RNF149, FAM186B, EIF5B, POLR1E, STARD10, SCPEP1, CCDC40, HIPK2, HMGA2, NAGK, ITPA, IRF9, CHSY1, PBX2, SPRY1, QSOX1, RAB38, DUSP7, LDLRAD3, ZNF689, TKTL1, RIMOC1, NEGR1, HUNK, TRIB2, FGF5, TRPM8, GET1, LIN52, TNS1, APBB1, ARF6, LUC7L, PBK, CDK20, TDRP, LTBP3, RPL31, ACTG1, RHOV, FABP3, RRAS2, ADCY6, PYGB, KIRREL1, CNTNAP3, ARSI, FDFT1, SNX22, PTPN11, DNAJA4, GINS2, AACS, COPG1, C1orf21, DNAJC30, PRRT1, AK4, SUMF1, ADORA1, SFT2D3, NIF3L1, PCDHB5, OVCA2, ZNG1B, CHUK, TM2D2, NR1D2, FLRT2, MYEOV, BAG2, DCAF11, SELENOS, CERS2, STK36, TTYH2, SLC4A7, SYT1, NAV3, LAMA1, DPH1, INSIG1, PPP1R14C, OVCH2, TARS3, NAPA, FOXD1, TRIO, PPARGC1A, MYPN, MFSD2A, L3MBTL4, ZNF655, SLFN12, PRDX1, AHCYL1, FAM3C, S100A10, CADM1, PIP4K2B, DAP3, AFG2B, IGF2BP2, DUSP3, TMEM94, TTL, SLC7A8, PPRC1, GRAMD1A, MTMR4, RFC3, PNKD, PLIN3, ZNF45, HMCN1, PAN3, FOXC1, GOLGA4, TMEM40, TMC7, BIRC2, TMEM209, TROAP, PRDM7, DCK, IPO8, CXCL1, KLHL21, NPIPB6, ADAMTS9, RDH10, EVC, SSR3, IFT122, RNASEK, RHOBTB1, ELP3, ABCB5, CCDC126, FHIP2A, NNMT, ANKRD9, ENTHD1, COLGALT2, CTSH, YWHAG, PAIP2, ACAT2, CD55, ANXA2, ARMC9, FANCD2, GDI1, FN3K, TRPS1, SLAMF8, PFKFB3, DCT, SELENON, EIF4G2, BAZ2B, FAR2, GALNT4, ATP6V0D1, NECTIN1, YWHAH, ST13, H1-2, ARHGAP1, AFAP1L1, ROBO1, DNAJC12, TCF12, TPRA1, MAD2L2, SEH1L, CLIP3, FGD6, ZNF566, AGPAT3, COPS8, MTCL3, PRTG, KLC4, CREB3L1, MYO1E, GOLGA2, USP14, KTN1, CDK16, COIL, VPS37A, PTPRZ1, BAIAP2L2, PADI2, AGO4, TMEM140, SLC25A5, CCND3, RARA, CHST6, ARHGEF39, ADAMTSL3, GADD45A, ESRRA, NEURL1B, CRACD, ZNF414, TNFSF9, MB21D2, LRRC7, GAN, ZNF441, UNK, CCN2, ASB4, LIX1L, TMEM45A, RNF40, BNIP3L, PTPN21, PCYT1B, TIMP3, CARD14, PYCR3, FLOT2, SFT2D2, UCN2, DNAJC27, SLC35D2, UHMK1, UROD, NXPE3, OGG1, VANGL1, TBC1D8B, HTN1, ADCY2, SMAD3, SPSB1, SPOCK1, PNP, DNAJC6, CHST3, TDRD7, NFE2L3, APPL2, ADGRG1, HOXC4, RASEF, CNR1, ROCK2, TKT, CLCN6, CAMKK2, SDK1, EIF3J, NQO2, PROM1, REPIN1, DHFR, MRPL27, CCNB2, HYPK, KCNS3, ZHX3, E2F2, PCBP1, SAYSD1, SLC7A1, ARHGEF3, ITGB3, ZMYND10, HDGF, DOCK5, NBPF9, NDUFS2, CCDC9B, SLC25A12, ADIPOR1, CLN8, NPHP4, CSRP2, PEA15, ECE1, ORAI3, SH2D5, EFHD2, DESI2, EBNA1BP2, LDLRAD4, BTN3A2, BIRC7, PCNX4, UNKL, SLC1A5, MCC, KCNC4, WDR6, LYN, ATP5IF1, ITGB7, VIM, L1CAM, SETD7, RBPMS, CAPZA2, RAB17, FSTL1, LGR4, SAV1, ELOVL6, ARSB, STK40, PLEKHG2, WNT5B, MTCH2, CPEB3, MTUS1, CKLF, CD164, PBX3, IMPA2, LIN7B, IKZF5, FZD4, NUPR1, SCCPDH, PRELID3B, XPOT, MAP7, ARL4A, SMPD1, ESRP1, MICAL3, HIF1AN, LTO1, HCN4, ISG20, FNTB, ARK2N, TULP3, LSM12, FAM167A, SLC6A6, MRPL51, TPI1, CYB561A3, DCTD, PCGF2, FOXN2, ANXA1, ZDHHC7, PXN, BCAS3, GLS, PGD, SUV39H1, CAPN2, PCTP, MYOF, GOPC, UBA6, KRTAP4-12, BTN3A3, ID4, RTL8A, ABCC5, AJUBA, ZCCHC24, SPG21, RAVER1, ACOT2, C8orf33, KIF13A, LRRD1, STAT2, OSBPL6, NES, ST3GAL1, CEMIP2, CDC14B, TTC39A, SLC2A6, PAEP, OGT, CTSL, GYPC, AMMECR1L, PICALM, IFI6, PLAUR, CEBPD, GALNT3, MITF, TSC22D1, ZNF114, PEG10, GSTZ1, GPR137B, PLSCR4, APOBEC3C, PLEKHB1, NAV1, FCER1G, SPPL3, LCP1, EMP1, NOVA2, MINDY1, MEX3B, SARM1, ATP6V0D2, KLHDC8B, FMNL2, CKLF-CMTM1, CACTIN, TEF, VIPAS39, PFN2, CDC42, KPNB1, SERPINB7, SLC25A44, HACD2, VSIG10L, ATPAF1, USP54, FAM217B, PLA2G4A, RTN4, POM121, BCL2L1, PTPRG, PDGFA, CHKA, UBFD1, TM9SF4, NT5C2, TFEB, SLAMF7, ZNF493, STC2, MMP2, OXSR1, MED9, ARL3, SRSF8, PLCD4, CARD9, NIPAL4, MAPK8, VXN, ATG4D, EYA1, SDC3, FN1, RHOC, TMEM67, TMOD3, ENTPD6, GCNT1, VEGFC, MCM5, PLEKHB2, ACVR1, CLCNKA, DNAJC18, ZNF219, MTRFR, MRPL36, CFAP119, ATP2B1, JAGN1, DCAF6, KCP, HRK, ZBTB34, TTC7A, ICAM4, MEGF10, LPAR6, CD44, CPT1A, TAB2, XRCC1, PRR5L, TMEM143, CMTM4, MREG, SORBS1, NDE1, TRAPPC9, MAVS, SLC35B1, TERF2IP, ADM, SMURF1, CRIM1, LANCL1, PFKFB2, MSI2, SDC4, C8orf58, SRXN1, NHERF1, PRSS33, QNG1, WDFY1, MKNK2, CDIPT, SERPINE1, API5, SLC16A6, CARNMT1, TMX1, WDR45B, LONRF2, CD96, NABP1, IGSF11, CADM4, GADL1, SIRT2, IL17RD, EML2, PLEKHO2, RAB8B, DNMBP, CFAP91, HDAC5, HDDC3, FOXO4, CAB39, OXTR, GAL3ST4, LRSAM1, KCNAB1, SLC7A6, SLC61A1, SLC39A3, LTBP2, NADK2, NAGA, KLHL22, VTA1, POFUT2, HAS3, SUCLG2, SLC5A6, LIG1, CHST10, SETDB2, TP53BP2, DOLPP1, CEP20, BCL2A1, COL19A1, SH3PXD2B, LOXL2, ZNF470, PDSS2, WWC2, EPB41L4B, NTN4, PUDP, PEX5, ZFTA, SNX24, VAV3, REV3L, ZNG1A, HMGA1, MAPKAP1, EMC8, OCA2, CUL1, GLTP, MEAK7, CDV3, BTD, MMACHC, WSB1, LETM1, BCL3, CYP27A1, GADD45B, YARS1, BLCAP, CITED2, BCKDK, PTP4A2, ZBTB22, BET1L, MDH1, ZNF804A, SLC39A7, HDAC9, KRT86, GPR161, RSAD1, ILK, RANBP17, EMC1, FRMD3, SOX13, PAN2, DCP2, SCARA5, ZDHHC2, CPVL, KLHL23, GALNT15, GDPD5, PSMD2, OSCP1, CA5B, CCL3, CIITA, SPRY4, ID2, CBLB, SERTAD2, PIGM, TGFBR1, WARS1, COG8, TIMM17A, HAS2, HMSD, GJB1, DHRS2, CA11, MICAL1, BIRC5, PLD2, TMBIM6, SCN8A, SEC63, BACE1, MET, RENBP, INCENP, PIK3CA, BCL7A, FZD8, ZNF365, MTHFD2, VAMP3, RAD23A, TMEM41B, PAK2, MAP3K6, GGCT, CYB561D1, ANKRD28, KREMEN1, ENO2, TBC1D16, CIAO3, ATP1B1, GRAMD1B, TAB3, PAQR5, POU3F2, ALDH1A3, ARFGEF1, CYP51A1, ORAI2, WDR54, KAZALD1, KDSR, TMEM214, CCDC88B, EEIG1, ATOH8, UBE2G1, GTF2H3, TRIM6, ZDHHC3, YBX3, C2orf68, DAP, SLC35A2, IDI1, BDNF, FBXL18, DGKQ, SOBP, TCP11L1, CREM, CALM2, GLO1, SLC35F5, EFNA1, NFIA, ENPP1, TGFBR2, KBTBD8, H2BC5, PCGF1, SPAG9, SLC35D1, RAB11FIP5, JOSD1, MYOZ2, MAP3K12, NSL1, KHK, PSIP1, PKNOX2, INTS4, NR3C1, CCND1, CNTNAP1, RAPGEF3, MLANA, PKIA, PIP4P1, UGCG, EXT1, MICB, PRKAG2, UBAC2, PTPN13, RNFT2, BECN1, HTR2B, POPDC3, SLC18B1, DIPK2A, BANF1, IDH1, CDKN1B, PNLIPRP3, ERBIN, H4C8, SPRY2, DACT3, VAC14, SLC68A1, MAP4, CACNA1E, ITGB8, MMP1, HDLBP, TMCC2, PRKCH, AP3S1, AXL, VSIR, SERTAD4, CASP3, STIM1, SPINK1, C1QTNF1, TUBGCP3, KCTD20, ZNF608, MPP3, TP53INP2, RAB28, IVNS1ABP, USP49, VGLL3, CREB3L2, FGD4, TRAPPC5, SMUG1, TXNRD1, GJA5, INTS9, ETS1, WIPF1, CSGALNACT1, SOX12, CDH7, LAMA4, CHMP1B, SH3RF2, TBCCD1, MLST8, LRATD2, FJX1, DCAF7, RBM24, DHRS11, MED24, S100B, YOD1, GIT2, OSR2, CAB39L, CNST, CD200, RBM4B, SNX14, LYSET, DNTTIP1, TDRD3, SLC66A3, GRAP2, PACS1, SCFD2, DOCK9, DCP1A, POR, TOR1B, SALL4, ABCD3, TJP2, DKK1, SLC6A17, PRKX, PDZD11, MAP1A, AMPD2, PPP1R3E, CHST11, TGS1, PCMTD2, IRF2BP1, TMEM38B, SYT16, SLC39A10, CCN1, ARSK, GNG2, BRCA1, BDH2, SLC6A9, RBBP9, BIVM, KLF6, LZIC, SYT7, ANKRD13A, PLK2, MMP19, DUSP6, NBPF15, CRK, QTMAN, HSDL1, RNF187, DCLK1, POGLUT2, ZMYND11, SLC25A32, CERK, SAMM50, VPS53, STRIP2, THUMPD1, C10orf90, MEIOB, RAI14, SLC48A1, ANKRD46, PLXNA2, ACTN1, TMEM43, C6orf47, HLA-DPB1, LRP12, DRC8, PRAME, SRPK1, CLIC1, ATG9A, NBPF1, TMEM108, EXOSC8, ARID5B, SKIC8, CLCF1, TEAD3, ZC3H15, RAC2, SUOX, GLI2, PGBD3, WHRN, KCTD1, DSCC1, HDAC6, ITPKB, PTPA, DNM3, KRT9, WNT5A, GID4, RBM23, ELK3, PARD3B, TGM2, ZNHIT6, GPC2, PSMB3, RGS16, HOXC6, BHLHE40, TBC1D14, MRPS24, NCALD, CYP2U1, HCN2, COL4A1, ASXL1, HERC4, ZER1, CAMK2N1, MYORG, DENND5A, TESK2, AP1S1, TBL1X, SKP2, CLPB, TMEM150A, SNX1, ECI2, RAB3GAP1, MOCOS, NCDN, UTP25, GNE, ARL4C, ARNT2, IL31RA, PPM1K, STAT5B, ESYT2, PIP5K1C, LRIG1, DSEL, TFPI, CUBN, TMEM109, PRXL2A, DENND1B, WDR77, ISG20L2, SYPL1, MBOAT7, MYH9, NAT10, ITPRIPL2, OXNAD1, MPDU1, LGI3, PMP22, SLC9C1, NAA20, ASRGL1, ACSS2, RNLS, TOMM22, ZBED3, GPR162, OSBPL10, BTN2A2, MCFD2, POC1B-GALNT4, KHSRP, SNX29, PACSIN3, CDC37, ALDH1A1, SUPV3L1, TP53INP1, PAWR, TMEM245, ZNF775, HOMER3, PRPF40B, CPEB2, LEF1, CAMK2A, EFNB2, TFAP2C, AKAP12, WSB2, GPR157, SERINC2, TTF2, EIF3F, CHEK2, CDC42BPA, TMEM50A, TMEM47, SNN, CCDC47, NMNAT2, YIPF2, BLZF1, ACACB, GNG7, FLG, DNAH9, SLC16A2, IL16, ZDHHC12, ADPRS, PLEKHH1, FTL, ZFAND6, FAR1, STXBP1, CPN1, KIF21B, CORO2A, GALM, RRAGD, EHD4, DGKH, ADORA2B, ABLIM3, COBLL1, DAG1, S100A11, INTS5, TMX2, ITGA3, RPL41, STYK1, FEN1, KCTD9, BIVM-ERCC5, RND3, NANOS1, RASL11B, RTEL1, BAAT, TUBA1A, FCHO2, RAB27A, CD81, MOCS3, SOCS3, NIPA2, MARCHF8, ABCF3, ZNF431, CHML, PPIF, EXTL1, SEMA3D, RGS2, STK24, SPTLC2, PDLIM1, NEU1, GORASP1, MYBL1, CCDC127, TLR3, AAAS, RPS8, WDFY2, LYAR, SWSAP1, PHF19, CFAP20, ZNF121, MAN2A1, MNT, PLEKHA4, FAM171B, REPS2, TSPYL4, HNRNPH1, PI15, FOXN3, GLYR1, SLC39A6, ZFHX3, PPP1R12A, RASSF2, CSGALNACT2, CERS4, REEP2, ABCB8, CRY1, STARD13, TBC1D20, CLIP1, GK, SQOR, CHIC2, BTG2, N4BP2, UBE2Q2, DNAJB6, CLNS1A, RIMS2, DUSP4, TSC22D2, SLC25A22, SEC61B, SACK1G, ARF1, RRP15, NALF2, HLA-DMB, NECAP1, USP53, SERPINB8, HEG1, RNASEH2C, LMO7, PRKAR2B, TXNIP, USP51, DYNC1I1, KIF5B, THBS1, NDRG4, UBE2E3, ZNF699, TCAF1, DYNLT1, DTNA, COL13A1, SLC4A8, MERTK, SGMS2, TRPV2, NAP1L5, SLC44A1, NBPF3, PFKFB4, MAPK3, HNRNPUL1, EPHA2, SYDE2, LASP1, CNOT4, TRPM1, ZNF155, DAAM2, VGF, MBOAT2, NAT16, SFXN3, PQBP1, PRKCE, HEMK2, HTT, MLXIP, SAMD11, SPTBN1, CUL9, MAT1A, MAGEH1, NANS, FAM167B, KLF4, ENTREP3, SLC25A11, TCTA, AURKB, SERPINB1, RBFOX2, HOOK3, SEMA4A, TSPAN5, ACAN, PSME3, C10orf88, MGAT5, SEMA3A, GJC1, ORMDL3, HAUS4, MAPKBP1, DNASE2, PDZD8, ENDOD1, ZNF593, OTUD4, PSMC3, TRIM9, MAPKAPK2, MAGEF1, HCN1, ERCC5, ACP5, SLC37A4, TK2, CSRP1, TMEM268, PPP2R1A, BNIP2, AGO2, ARPC4, METTL9, P4HA1, VPS45, FARS2, TYR, SHMT1, NPTN, ZFPL1, ACO1, TMEM230, FSD1, TRIM46, HAPSTR1, VGLL2, ADAM19, LHX4, CAMTA2, SS18, RBBP8, CHMP4B, TEX264, GBP3, FAM114A1, CGN, BEST1, SYNPO2L, WDPCP, SLC8A1, MORF4L1, MRFAP1, SYT11, FASTK, DUSP8, SLC43A3, FGFR1, CDK14, JUN, MARCKS, EEPD1, EPHA6, IRF7, QKI, ZNF526, ZNF23, MELK, MCAT, FADS1, VPS36, TNC, PARP1, SLC26A4, EIF2AK4, FLNC, ASB2, ZFHX4, CTNNB1, CISD1, SRCIN1, CTBP2, VSIG10, HNRNPA3, RSPH9, VKORC1, GPR143, CERT1, ADAMTS3, TBC1D1, RFLNA, RPTOR, TUBA1C, TLN2, CCNE1, CAPN3, SEMA6A, TGFA, TM9SF3, TGFBR3, NT5E, GTF2E2, RBM38, SETD9, DCBLD1, CD83, CD74, ALDH3B2, SULT1C2, IRF2BP2, SUFU, PSG4, RELT, TMEM135, SLC31A2, SMURF2, HCFC1R1, NR4A3, CRISPLD1, P2RY1, PA2G4, NDRG1, TMCC1, B4GALT6, APH1A, ADAMTS17, FOSL2, MLLT11, UTRN, DOCK4, ARSD, RPE65, TRIM47, ATP5PO, TFCP2L1, DPYD, CCN5, NMT2, SCRN1, ABCB6, LRRN4CL, CFI, CHRNA6, MCTP2, COQ10B, BBS5, PLA2G6, FLVCR1, APEH, CDC7, TNFRSF19, TMEM53, ATP13A3, GUCY1A2, SCRG1, DTWD1, PRR16, VAMP7, ZNF664, UBE2T, STAMBPL1, FAM187A, RPUSD4, KRIT1, OSBPL3, CISH, ERRFI1, PDZD7, ONECUT1, GABBR1, RNF2, IL12A, EML3, MID1, TMEM237, SLC50A1, NNT, MVD, GNA12, ABCA2, SERPINE2, FLRT3, CCL4, PANX2, CABLES1, CPM, DLX5, FUZ, PARG, NIPA1, LRRC49, CNDP2, USP11, ELOVL1, UGDH, ZNF672, HLA-DRA, UBE3B, CDK2, CEACAM1, NFAT5, BCAR3, SRPRA, SYNE1, C12orf75, TUBB4A, EHD3, CMTR1, NLRC5, ZNRF2, CYFIP2, OGFRL1, CEMIP, ELF2, RPL26L1, RIN2, IWS1, SNX18, ZFYVE26, AMMECR1, CAP2, CACNA2D1, SHKBP1, KCNAB2, TM4SF1, CPA4, CASP9, TSHZ1, HPRT1, FCRLA, ITLN2, ACOT7, WDR91, PEPD, FAM117B, IRS1, NMB, FOSL1, KRT81, SDC2, PRRG1, LIMCH1, PCGF3, SGSM3, SLC7A4, DENND2A, JMJD4, PPY, DLC1, EMP2, MAP2, P2RY6, LYPD1, WWC1, LRRC39, ATP6V1B2, ACO2, WIPI1, BACC1, MAP3K3, NMRK2, MAP3K14, E2F3, SLC33A2, TAGLN2, APOO, MCOLN1, NLRP10, TARBP1, TBC1D7, TMEM14C, FAM162A, UACA, SNAP23, STK38L, CCL28, CDC42EP3, MXRA7, UAP1, ERBB3, EEF1E1, COTL1, PARP9, IGFBP3, PRSS23, WDR76, CCNY, TRIM8, AP2M1, WDR17, LBR, KCNH1, NGFR, NOL10, PRKCA, PDGFC, MTCL1, HFM1, CEP170, ERAP1, FSTL3, CDH2, FLT1, CNKSR2, RALGPS1, RAD9A, DBI, TNFRSF14, TUFT1, ARHGEF40, CTSC, FXYD5, TPD52L2, SUCLG1, RTL3, LYPD5, NF2, VDR, CHSY3, HYOU1, CDC50A, TRIM62, ARHGAP18, AHNAK, POLE, VASP, OSMR, TEAD2, STK32A, ASPH, PRICKLE3, PDLIM5, TTLL4, LAMC1, KLLN, SHTN1, NUP35, TARS2, LACTB, ADAM10, FAT4, RAB29, HOXC5, MAP4K5, SMAP2, P3H2, ANGEL2, SDSL, DHCR24, CTNS, FAT2, MFAP3L, RALGPS2, TMEM60, GNB4, LHFPL2, POLR1G, DHCR7, FIBP, TAF6L, EPB41L2, TEX2, SIN3B, RAVER2, SLITRK6, ANG, RAB3A, RARG, TRAM2, SLC38A2, CTDSPL, MBD4, MT2A, RGS1, MBNL1, SIPA1L1, AGL, PKD2, AMOTL2, TMEM64, FAM209A, LEPROT, TMEM229B, H1-10, HSPB7, GALNT12, FBXO3, HASPIN, IGF2BP3, UBE2V1, NKIRAS2, WDR7, ARHGAP29, RBPJ, CFLAR, SGMS1, NPRL2, MTF2, ABCC10, ARFGAP3, KCTD18, SPATS1, SLC45A2, NKAPD1, DNLZ, SLC11A2, CCZ1, EHD2, PTGFRN, ZNF823, AOC2, DDAH1, MAMDC2, CA14, KCNIP2, URGCP-MRPS24, ANKH, GTF2H1, ANXA6, NEDD4, ADK, TMEM51, CACUL1, SMC2, NECTIN3, ZNF771, ITGA6, B4GALT1, MMP8, TBX2, ANAPC13, PEDS1-UBE2V1, HECTD4, P2RX6, ENTREP1, MYH10, TBL1XR1, UTP4, DAGLB, PLS1, MUC1, MCAM, HSDL2, TIMELESS, DOCK1, TCFL5, ISL1, OGDH, PCOLCE2, UBD, ANKRD27, CNPY4, ANXA7, ITGB1, CITED1, STK10, TBC1D4, KLF3, NUP210, DIPK1A, ADCY1, ZMIZ1, EOGT, TTC7B, PLA2G4C, ZMYM3, EFHC1, FUNDC1, ANGEL1, STK3, PLAT, RNF43, SLC9D1, DNAJB2, MED16, PIK3R5, TBC1D2, PLCXD2, JMJD1C, CCZ1B, PTPRU, RPS7, CDKN3, GTF2H5, GNG12, RTF2, RFTN1, CAVIN1, AFAP1L2, LRRC15, CWF19L1, MAGED2, PC, PARK7, CHST14, SMG9, DNAH5, MTHFR, HLX, ITGA4, KRT15, IL17RA, DTX3L, AIF1L, AKR1A1, FADS2, NREP, MAPK4, CCNB3, SERPINA3, TMEM107, COG4, UBAP1L, SP4, SVIP, MED13L, PHC1, HSPA2, CUL7, RNASE4, LIMK2, AEBP2, JMY, RBM28, NCOA3, PKP4, SLC2A11, MFSD12, TMEM86A, TRIM63, SPARC, B3GALT2, LRRK2, ZNF485, ASB11, TMEM167A, UBR3, RAP2C, HDHD3, RPL32, N4BP3, PRKAG1, PLB1, COPZ1, QDPR, ATP10D, SLC7A5, PTAR1, ZNF714, ANGPTL4, CDK5R1, HDAC3, RAB33B, KIF26B, RNPEP, SMS, DENND4B, RACK1, NLE1, FLCN, SLC35A3, FOXO3, PANK1, CD276, TTC21A, GRB10, SH3BGRL3, BACE2, CTHRC1, WFS1, HDAC4, SPTLC1, ERCC1, SEC14L1, SAMD5, LDLRAP1, ADAM9, RBMS2, POM121C, EPHA5, CNN3, ASAH1, CTTNBP2, C17orf107, IL1B, LATS2, SNX7, CENPP, DISC1, ACAA2, SLIT2, EPAS1, PKM, IFI35, PHF12, ACSL1, PGRMC2, RXRB, EZR, ESYT1

Column: 41467_2021_25326_MOESM6_ESM.xlsx-HDAC2_peaks_Ab1-Nearest_Ensembl
Caption: HDAC228,44,45, which are part of the Nucleosome Remodeling Complex (NuRD)46. Since HDAC1, HDAC2, and HDAC**3**  Supplementary Data 3
Genes (1750): THSD7B, CCDC83, CLIP4, CDC42EP3, PLEKHM2, MOXD1, RHOQ, TMEM178A, CRLF3, DHCR24, SNAI2, LDHAL6B, PIP4P1, FTH1, GALNT14, RPS6KA3, CDH3, FAM217A, PICALM, TCF7L2, ZBTB24, EYA3, KCNN2, ANKRD30BL, FBXO32, SPTLC2, FUT9, PMFBP1, LNP1, IMMP2L, UBXN4, GRAMD2B, GAS2L3, PLD5, DAZL, TMEM64, UBE2Q1, PPP2R2A, CYSTM1, TCAF1, TBC1D1, LRP1B, SIAH1, KLHL29, PNKP, STXBP1, VPS37B, ZNF438, LDLRAP1, TANK, AKAP6, SRRM1, LOXL2, WDR74, LMOD3, XKR9, RALYL, WHAMM, PTGER4, ESPNL, RPA1, DPP4, SLC2A2, PLPP4, E2F7, GPAT3, LRIG3, MMP16, ABCA13, THOC1, TMEM60, LYPLAL1, DAPK1, PPARGC1A, KDM3A, ISL1, TATDN1, TEK, ITGAM, EPB41L5, SEPTIN9, PARD3B, CCDC61, MGST2, OR9Q2, CTLA4, ANGPTL7, TET2, RAPGEF6, ARK2C, PODXL2, NR3C2, ZNF346, ZAP70, EVI5L, FOXO3, TMEM215, TNC, DLGAP1, SLCO5A1, TEX48, CCNL1, SACK1A, PLA2G6, SLC25A13, CBFA2T2, SNUPN, LONRF2, VGLL3, SPP2, TRIM55, SCCPDH, RAB5B, S100A10, CWC22, NAMPT, IQUB, FBXW4, ACYP2, ITPR2, ZNF609, DNAJA4, SOSTDC1, BSPRY, ITGAV, MICAL3, MAP4K3, RAD54L2, ADTRP, SPATA13, TYR, PIGM, TMPRSS11E, GPR52, RGS20, EPHB6, FHAD1, ATXN7L1, BTBD1, CDC16, TMED10, GTF2IRD2B, IFT88, FJX1, PPP1R42, CORO1C, MCC, WWP1, FMN2, PTN, ADHFE1, HUS1B, FNIP1, ACKR3, MYPN, DTX1, RIMS2, TNNT2, ELMO1, TMCC2, COL14A1, MTX2, SOAT1, TRPM1, ANGPT1, TOX3, SMARCA2, AVPI1, NR2F1, ARMC3, NCEH1, CNTN6, ZNF518B, SLC1A3, NTAQ1, THEM4, FGD3, C5orf46, NHLRC1, SEMA3E, ALKAL1, MAP2K2, TMEM161B, SGCE, BCL9, PROK1, HK2, FHIP1A, KCNS3, XDH, KRTAP2-2, LMNTD1, PHOX2A, SEMA3A, RALB, SRRT, SLC8A1, SLC35G2, TBX15, RAD23B, PKN2, CLDN2, PLEKHF2, CDH19, CFAP144, NCAM1, CYRIB, UBE2D3, YWHAQ, AKT3, GEMIN8, VAV3, CLASP2, MRPL22, PRKAR1A, CRACD, DARS1, ZFHX3, HSD17B8, ARL5A, THBS1, TPCN2, PLEKHA5, ICA1L, TRNP1, PRRG4, MTCL1, ERCC6L2, SFI1, DOCK10, RBM6, CLEC2L, CIT, FIS1, PGPEP1L, GSTA3, GLI2, PWP1, FRMD4A, SIPA1L2, STXBP6, PROS1, NUP35, URI1, ACVR1C, UTP20, SLC35F5, SNRK, MZT1, FST, TAX1BP1, LOC102723475, SACK1B, NRSN1, SMCO3, KHDRBS3, XPO4, NEDD9, ZNF462, CDCA7, AMBRA1, SELENOK, CEP128, PLXNA2, NUDT9, TRPM3, MYB, DCAF1, TMC3, HRH2, UBALD2, TLE3, CCDC171, CLEC3B, MRPS28, TCF7L1, MS4A13, SORCS1, MSANTD4, SHCBP1, GATAD2A, CYB5R2, TMED8, INSC, SLC2A8, GPHN, AKR1E2, LCP1, PRSS35, HNF4G, DACH1, ITLN1, TNIK, ROBO2, NEMP2, CTNNB1, ZC3H11B, SVIL, PGM2L1, EPM2A, CALN1, VNN2, PRMT1, RAB2A, STEAP4, ARMC9, MED13L, EOMES, CCDC141, GALT, IGSF5, SLC1A4, THUMPD2, APBA2, ZNF622, HSP90AA1, SLC26A4, PPA2, SLC25A12, PIK3R3, GYPC, CALM2, HAAO, XKR4, SMNDC1, CDYL, CD83, UQCC5, PLCXD3, TNRC18, SLC18B1, UXS1, ITGB1, C1orf198, CCN3, CAPZA2, CFAP20DC, HEMK1, SPPL3, CCDC12, UBA7, USP24, DPY19L4, NFE2L1, LYST, CD28, KAT2B, CTNND1, DAP, SLC4A7, RNF125, NEDD4, SPATS2L, CTSF, NYAP2, IRF2BP2, FABP5, STMND1, SERPINF1, PPFIBP2, ARID1B, GEN1, FARS2, EEA1, AHR, SIM1, CLSTN1, GAS2, GNAI2, MYF6, NYX, NREP, GARNL3, INPP4A, ITPKB, LTBP4, DAAM1, RRAS, RSU1, RTKN2, HYAL3, MED30, PIGV, NDUFA5, SPAG17, COL2A1, IPCEF1, DENND2A, UBE2H, CAPN12, CADPS, PELO, SNX13, TXNIP, ANXA1, PPP1R21, GRPR, TMEM38B, ATG14, DNAJB5, TSN, KCTD8, TBC1D30, ACER3, CD244, SEMA6A, GRN, CTNNA3, TGFBI, GPD2, FTCDNL1, MYH9, LNX2, MYRIP, DCAF4L2, ZNF692, SNX1, BCL2A1, NEU1, MCM7, HPS5, EIF4E3, ID4, VASP, MFAP3L, UAP1, SGK1, JAML, GNAI1, PTGFRN, ALDH1A1, PHC2, NT5E, ST7, SPEF2, MT2A, SDHAF3, TRPS1, EMP1, TRAPPC6A, LOC400499, TMTC1, DBP, MCTP1, UPP2, SLC38A9, STAT4, TMEM247, SP110, SEPTIN4, IL7R, DLC1, HLA-DMB, ANXA2, PANX1, LPAR6, TRIM33, OR4C46, EXTL1, RSAD1, CCDC85B, BET1, USP54, RYBP, P3H2, HEMK2, PAM, SEPTIN10, NME7, HYAL1, MOK, ECHDC3, RNF182, TMEM171, OXR1, RIOK1, CSNK1A1, NRP1, MPV17, ADAMTS17, CDK17, CCDC190, HCN1, KCMF1, PCSK1, ITGA3, PTPRD, MARK2, PPP1R17, IGFL4, GABRB1, YIPF6, SNTG1, WDR75, MED9, NCALD, ZBTB35, LGR6, CUBN, MYOZ2, ABTB2, LMNA, KCNN3, NABP1, AVPR1A, CACNA1D, CNTF, LRRC4C, CHST8, FOS, TIAM2, TSPYL5, IRF4, PSMG4, RPS6KC1, PALM2AKAP2, LYZL1, AFF3, PLB1, C6, BCL2L14, NRP2, MED18, SNN, PDLIM5, TEX2, BCAR3, RGS4, INCENP, NENF, COLGALT2, IDI1, MTHFD2, GLI3, CDK15, MITF, DNAH1, AGBL1, MARCHF3, ERVFRD-1, TRAK2, DIRAS3, DSEL, GYG1, RNF43, RBM43, CNR1, SCN7A, PDE10A, TAB3, GPATCH2, KRT37, NKAIN2, LIMS1, FAM228A, EPHA3, SNTB1, HIVEP3, CAMK1G, FAM13A, ZNF608, LHX9, CASTOR2, ALKBH3, PEX26, ARL4C, NSMCE2, SKIC8, KCNIP2, MREG, CTRC, SNX32, DAOA, SOX2, HAPSTR1, QTMAN, HMG20B, CDH8, AFG2A, TPGS2, APH1B, CALCRL, MGAT4C, PFKFB2, PCDHGC5, WBP1L, PRG4, UTS2R, TMX4, METTL6, ALX4, YOD1, RNF217, GAB2, SAMHD1, GRIK2, ADAMTS14, CHODL, ADRB2, GOLIM4, ADAMTS9, RSPO3, PTHLH, CFAP251, MYL1, FEM1A, CACNA2D3, CDH2, SERPINE2, TLE4, MYSM1, MFN2, PSMB2, BMP10, TGS1, PABPN1, NRIP1, RBMS3, DLD, NPAS2, CHAF1B, UNC45B, PAIP2B, ZNF706, TTC39C, GALNT2, KMT5A, AK2, KIN, SLC10A1, HNMT, LRIG1, NLN, NPAS3, NAB2, FRMD5, VLDLR, GK, SMIM2, AP1S3, PRICKLE2, CRP, GDNF, OSBPL3, SNAP29, ROCK1, KIF6, OR7A5, RGS1, SEMA3C, RREB1, AGAP1, ZNF672, ARX, EYA1, TRAPPC3, CPS1, RXRG, P2RY1, NFATC2, LIMK1, ARHGAP35, ST3GAL6, IL40, SPATA31A7, LIMD1, CECR2, FAM91A1, ENPP1, CYCS, QPCT, SPTBN1, RBM15, ATP2B4, RTN4, SLC31A1, FER1L6, ZFYVE1, ERC2, PGRMC2, VPS26C, GADD45A, AIM2, LAMB4, GPAT4, ERP29, TMC1, PDSS2, EBF1, MAB21L1, CLINT1, C10orf90, COX14, NOBOX, FBXO11, KCP, SMAD3, OR6Q1, PLP1, RASEF, DCT, GDAP2, TMEM268, FSTL4, PIP5K1B, TAF1B, CPPED1, WWTR1, HRNR, MXI1, SMIM3, SH3YL1, KANK1, MOGAT1, DPP10, CNOT10, LINGO2, SPRED2, FAM117B, BPTF, ANXA3, SLC22A23, PELI1, LAMA2, LAMB1, DENND1B, DEPDC1B, ZNF385B, CGGBP1, CACHD1, MEF2C, LRP2BP, PRR13, OPN5, HEG1, CTHRC1, USP36, FOXE1, UGT2B10, CKS2, COX20, H4C8, CADM3, NBAS, DEFB115, ASPH, RMI2, ATP6V1C1, ACP7, RMDN1, ACCSL, CD5L, SOX6, ADCY8, NUP205, BPNT2, FOXN2, NRG1, PDZRN3, CIMIP6, NKAIN3, PSEN2, SDCBP, FAM178B, MIER1, ASB4, MOB1B, GBE1, TMEM178B, MPND, HLF, ARPC1B, HSD17B3, OLFML2B, PADI2, SOX5, PRKCE, DAPL1, KLLN, IQGAP2, ZFPM2, HTR1B, ABRA, SPAAR, PDP1, WDPCP, RAB3B, IGFBP7, RGS18, ZFHX4, MARCO, KYAT3, EGFL8, ANKRD46, CHN1, MROH2B, PLEKHA2, RHOU, FAM219A, HHAT, PLSCR1, GRM3, CABLES1, ZNF704, FGFBP2, FYB1, TYRP1, SPIRE1, ARMC2, RAD54B, TOB1, ADSS2, VIP, NSUN3, GMPR, MORC3, TMEM94, FADS3, ZNF280B, TNXB, RASL12, LRRFIP2, HPGD, IGFN1, KAT5, MTERF1, KCNH7, COQ8A, SERTAD2, FOXP1, TRIB1, BAHCC1, C6orf118, SGK3, ADAM12, PTPRK, AASDH, FRS2, QDPR, MVK, HNRNPC, IRAK2, CTSD, ATG9A, GHR, HACE1, GPR22, MACF1, CARD18, DBI, CKS1B, TUBB4B, SLC25A26, RARB, CFL2, PEPD, NCKAP5L, CENPX, TMEM131L, ZBTB10, OC90, HDAC9, KCNA5, CA8, APPBP2, ANKFN1, DCLRE1C, PWWP2A, B4GALNT2, CAB39L, TSPAN12, CD247, CNIH3, TGFBRAP1, RHOJ, XRCC5, NAA35, SLC12A2, CRISPLD1, NEFL, ZBTB37, EGLN1, C1orf105, MTPN, EXT1, SYT1, BBS5, LRP12, GNA14, SNX10, EGLN3, NCOA1, SLC5A1, ESRRG, LRRC4, SLAMF1, TTLL4, TRAK1, FMR1NB, NOS1AP, NUPR1, SORBS2, ELOC, ASIC3, TMEM87B, SVIP, DUSP10, CSGALNACT1, DHRS9, LRRC1, TCTA, TRIM43, RBM5, FDFT1, PHAF1, CAMK4, LONP1, SAMD13, OSTC, LZTS1, DTHD1, SCHIP1, PDXP, PLEKHB2, CD200, ZHX2, GDAP1, ZZZ3, OR10V1, DYNC2LI1, DSP, PTDSS1, IL36R, CACNA1E, GREB1, CLCA1, REV3L, ATP6V0A4, RAB28, VANGL2, SH3RF2, RTP4, SLC5A9, RCAN1, MLH1, BIRC3, MYO5A, SATB1, SH3BP5, NXT1, RGMB, ETV6, TPM1, EML6, YTHDF3, ROBO1, GBA3, GMDS, FOXC1, ZNF267, PCDH10, LAMP3, ASH2L, ERP27, TACR3, SLX4IP, RRM1, KCNJ3, ARHGEF11, AKAP9, VRK2, CCDC148, CLIC4, BTBD3, NCOA2, PRTG, ABL2, ODAM, IER3IP1, UGT8, RTTN, ITGA4, PARVA, H2AZ2, KLF7, SLC39A8, CLASP1, A2M, SLC25A28, ELL, SLC2A14, GTPBP1, MYL4, TNFSF18, CARMIL1, C21orf91, PPP1R3C, ZNF180, HTR2A, ICE1, ADAM17, ZNF654, ILF3, RBM33, ALK, RAPGEF2, YWHAZ, P2RX7, TYW2, ACBD3, TJP1, FAM50B, JCAD, SORBS1, PIK3CB, DNPEP, ATG4B, NEDD4L, CYB5A, FHOD1, PINX1, RAB3GAP2, EMB, TRIO, DNAJB7, HEY1, GKN1, GALNT1, UQCRB, CIMIP1, ANKRD28, SCG2, LGI1, CHSY3, RAPGEF4, MYO10, IL22RA2, SYNE2, LHFPL2, HMBOX1, DACT1, ATL2, ENTREP1, PUM2, ETV1, CCDC73, PRRC2A, MYLIP, TMEM163, RAMP3, HTR7, CTAGE9, SCGN, KCNS1, PATL1, UBE4B, GALNT7, SLC23A2, CAMKV, ZFAND5, CDH11, SLC30A1, BTN3A2, HTR1F, ZNF254, TMOD1, CLDN23, FNIP2, AMBP, TNFRSF1A, NEUROD1, TNFRSF19, HNRNPL, SSH2, TRIQK, CREG2, NFU1, PRP4K, SLC9A7, C12orf76, PRDM14, CCN5, F13A1, BPHL, RBMS1, LRRCC1, NOL11, CLVS1, SHISA9, PRKCH, EXOC6, GRHL2, DCBLD2, TRHR, CHAC2, PPFIBP1, UGP2, KIT, FBXO7, PDE11A, LVRN, DIPK1A, PTEN, DDIT4, GLS, IL37, TTC39B, THSD4, ZMIZ2, KIF13A, SLC16A7, TIMP3, TMX2, MRPL13, PCNX3, FOXD1, GNG4, NPFFR2, TMEM252, CD226, TEX26, PXDC1, OMG, PDE4D, MXD4, CPB1, MIDN, TRMT11, SMIM32, BEGAIN, UBAC2, DDAH1, PARP15, TDRD12, FSD1L, CEPT1, DERL3, CHRNA7, TRIM37, ZNF517, ZFAT, DTNB, TEAD1, FRZB, PYGB, TRIM67, AFF1, RAB3GAP1, CPA2, TMEM177, RRP9, SEC11C, DHX29, PRDM1, RASGEF1C, VXN, RB1CC1, AP4B1, PRSS23, SLC7A11, NMBR, AQP12A, CWH43, PRAG1, PLEKHM3, DESI2, RPL21, SMAD2, LPP, ZSCAN20, PBRM1, SLC26A5, NRXN3, VPS51, ADSL, INMT, CYB561, BMP6, ADCYAP1R1, DUSP4, TBL2, TRAF3IP2, SASH1, REV1, IYD, KCNIP4, MINDY3, KDM4B, SERPINB1, WBP2, RAPGEF1, STK39, MUC12, RFX5, FAP, CD109, SLITRK1, RAP2B, N4BP3, SLC23A3, TMEM17, HPGDS, TMBIM4, ARK2N, SUMF1, ABLIM1, ANO10, DNAJB9, FADD, PTPRZ1, FIGN, ERMN, RFX8, PAG1, PPM1B, CAMK2D, AGPAT4, FBXO15, PFDN4, PRSS48, ILKAP, PRUNE2, PMP2, SHROOM1, NEK9, PTTG1IP, DAG1, BMPR1B, WDR72, OVCH1, PPP2R1B, SAE1, TMEM229B, PDE4B, YWHAB, FAM78B, SLC43A3, ACP6, MBNL2, EIF2AK1, AOC1, EFCAB5, PPP1R3A, SUSD2, ERICH1, SLC22A11, FAM3C, GPRC5B, CC2D2A, CLXN, ARSJ, SNRNP48, PPP2CA, SLC25A46, HSD17B12, PSMC4, MTUS1, MDGA1, UBAP2, ATP8B4, LSM14A, IER5, NEK7, RFPL4B, FAM167B, CDK14, PPM1L, MSRB2, HNRNPCL1, RGL1, WIPI1, KLHL38, ANXA5, TMEM131, CADM2, RALY, SPIDR, PABPC4L, PHKB, B3GALT1, PDE3A, MXD1, GCC2, FAT2, FGF12, SND1, TERF2, ENKUR, LARP4B, PARP8, PID1, FCGR2A, FBXO4, MIMS1, GALM, EDEM3, SLCO2B1, SMYD3, ALG10, HMGCR, TFG, CDK5R1, WDFY1, LSMEM1, ARMC1, PLA2R1, UHRF2, MAD2L1, HMCN1, HPS1, PRORP, SGMS1, C11orf58, C17orf107, RASSF10, FAF1, NR1D1, HDAC2, PPP1R9A, PPP6C, TPST1, NEU3, FAM124B, VIT, THBS2, LRP2, GET3, GRB10, RCL1, GPR161, STAM2, APPL2, DISP1, PRCD, TMOD2, RNF112, IKBKB, SNX30, ZDHHC16, HINT1, PDGFC, MAPK1, CXCL1, DPH6, DEPDC5, TLK1, PPDPFL, CLDN24, C1orf21, KCNJ2, CEACAM1, PARD6B, ATXN1, GHSR, INSIG1, SNRPE, CDC7, MFSD11, RUNX1, GJA1, BMF, PLD3, FABP12, SYNE1, NECAB1, TTL, LYRM4, GPR137B, PDHB, SYCE1L, KRTAP19-1, LRATD2, MID1, TRIT1, ADGRL4, SYT10, SYTL2, CTH, STARD13, ANXA13, ITGB1BP1, GOLGA8J, SLC30A10, ADGRD1, CDKAL1, OR10J5, ANKRD44, TTC9B, TMEM67, LHFPL4, WDR4, NSMAF, CDK4, CCNB1, POLR2G, MAP2, TNIP3, EDN2, CSNK1G1, RAD1, UNC13C, ABCB5, EDNRB, CLIP2, VGLL4, RFTN1, PI15, MFSD12, CSTB, RPE, PPP1R12B, MLANA, ACTL7B, ZNF326, SMIM20, SRPK2, PLEKHB1, CAP2, HECTD2, PABPC1, INTU, COMMD1, SNX18, CBX4, NBPF3, MELTF, KIF26B, ZNF703, PAPSS2, OSR1, CSMD3, ZBTB3, DNAJB1, ZFP36L1, RAD51B, UBE2O, BCKDHB, OSBP, RC3H1, PODXL, VAPB, CLUL1, CUTA, SEMA3D, KCTD3, SESN3, EMC2, PPP4R2, PRIMPOL, SPRING1, PTPRG, RAMP1, GCSH, COL11A1, TOM1L1, PKP1, PPCDC, PRPF40A, S100A13, KRCC1, ADGRL2, KIF3C, CRYBG3, IL16, TNFSF9, UTP25, TSEN15, RND3, EXOC2, ANKHD1-EIF4EBP3, KCNS2, PXMP4, MUTYH, ST6GALNAC2, GALNT5, KCNC1, OPTC, USP35, ZNF524, FBRS, PDE4A, GNA13, EPAS1, FAM53C, FHIT, MME, IFT70B, NEMP1, PTPRB, STEAP1B, PRKD1, TEX44, TRIM2, NAT16, TRAM2, UBB, ATP2C1, ZNF860, ADRA1B, PJA2, FZD6, POTED, MINPP1, SNTN, DCPS, ADAM28, SUGCT, APBA1, NAT8, PTCHD4, SH3GLB1, ENOPH1, LRRC75A, HINFP, ARRB1, ETS1, DMRT2, TSC22D1, SLC66A3, PCSK2, MAMDC2, IFNK, SEMA6D, FLAD1, PCF11, ULK4, CARD19, ABHD6, CFAP61, ARHGAP42, RPS9, HERC3, TUG1, GRB14, PRDX6, NTF3, PJVK, RP1, FMNL2, EEF1A1, TPD52, UBE2L3, GREM2, NTRK2, TNKS, APLP2, DCLK1, TGFBR2, LSM3, OCIAD2, MFHAS1, STK3, C3orf52, TANC1, CYBC1, PPP1R1C, FHIP2A, PDK3, SMIM24, METAP2, EPS15, TLNRD1, ABCA1, CENPA, GPD1L, KHSRP, SGCD, SHQ1, ANAPC4, ATOH1, PLSCR5, SLC4A3, SYT14, C12orf42, PCMTD1, ENAH, SMCO4, STARD10, TLX3, SCARB2, ST8SIA1, GSG1, LRRN3, DRC9, POLR1A, CRB1, PIK3C3, SPMIP3, FNBP4, CD180, RCAN2, LARS2, MGME1, MYL11, MS4A2, ARHGEF26, LAPTM4B, VAT1, KCNU1, PTF1A, CDV3, GADL1, MAP4, GCNT2, CNKSR3, LRRC36, PADI4, BEND3, MLIP, FAM177B, CCDC43, CRIPT, RPS19BP1, ITPR1, RPL10L, SEL1L3, LEKR1, TLE1, COL21A1, CEP295NL, SUSD5, TEX14, TNFAIP3, CNGB3, ST6GAL1, BMAL1, TES, MFSD6, EXOC4, FAM76B, UGT2B7, LRRC32, LAMTOR4, DHDH, SCN1A, GTF2H5, CD36, SDC2, ZNF697, DTNBP1, RCBTB1, UBE2V2, KRR1, GPR31, PDIA4, LGALS3, SLC6A15, RAB8B, SETD2, SMIM13, TMEM170B, PDGFRA, SACK1C, CRTC3, SEC63, ANO5, NCKAP5, STT3B, CRELD1, HAS2, FXYD5, CNST, HSCB, COL25A1, SMARCD2, ZZEF1, FRMD4B, ZC3H12C, XYLB, CUEDC1, FEM1B, LTAP1, IL2, FAM241A, SLC4A4, MRPS30, PROX1, NR1I2, GCA, MET, RPH3A, XIAP, RAB38, FCER1G, CRTAM, GBF1, PYGL, JARID2, UBASH3B, DEPTOR, MBP, ANKRD50, CDHR3, MCFD2, ACTBL2, GALNT13, MSI2, PEX2, TGFA, SLC3A1, AHCYL2, SPOPL, ASAP2, CFLAR, GCFC2, RBPJ, LMO1, PP2D1, FNDC3B, TMEM203, RAB30, SLC2A11, ECI2, DISC1, FMN1, ASZ1, NAPA, ZFAND6, SOWAHB, NAV1, PLCL2, NRN1, VANGL1, FAM20B, DNAH14, SPATA31D1, TSC22D2, CAMTA1, OXSM, DUXB, LCLAT1, FAM133B, MPG, TAC1, CDK6, AKAP12, ASIP, NTMT2, TOP2B, IFI16, FAN1, HLA-DMA, MEX3D, LURAP1L, CXCR6, PAPPA2, SP1, PHLDB2, EPHA4, SIK2
